Paper: PMC3990503
Source: Rummagene, which extracts columns of genes from supplementary tables. Genes are given as human symbols even where the study used another organism, and not in the table's order.

Column: pgen.1004261.s018.doc-0-Protein
Caption: (reviewed by [65]). We identified probable orthologs for all preRC proteins except Orc6 (Supplemental **Table S8**)  Cryptococcus orthologs of DNA replication initiation proteins.(DOC)  Click here for additional data file
Genes (13): CDC6, MCM2, MCM3, MCM4, MCM5, MCM6, MCM7, ORC1, ORC2, ORC3, ORC4, ORC5, ORC6
